Paper: PMC5407820
Gene lists read by software from the paper's tables and supplementary files (Rummagene). Names were converted to human gene symbols, whatever the organism studied; row order is not kept.

Column: pone.0176525.s005.docx-0-1st_multiplex_RT-PCR_primers_for_the_RNA_part_of_the_MINtS_1
Caption: **S2 Table**  Multiplex RT-PCR primer sequences.Primers for the 1st and the 2nd PCR are shown. Sequences for the adaptors 1-F and 1-B are colored in blue and light blue, respectively.(DOCX)  Click here for additional data file
Genes (14): ALK, CCDC6, CD74, EML4, EZR, GOPC, KIF5B, KLC1, LRIG3, RET, ROS1, SLC34A2, TFG, TPM3
